Paper: PMC4111851
Gene lists read by software from the paper's tables and supplementary files (Rummagene). Names were converted to human gene symbols, whatever the organism studied; row order is not kept.

Column: 12864_2014_6278_MOESM5_ESM.xlsx-Table_S15-Unnamed_4
Caption: Consequentially, some CNVRs were identified overlapping with a suite of pig QTLs (Additional file **5**)  Additional file 5: Description: The file contains Supplemental Tables S14 to S15. (XLSX 230 KB)
Genes (96): TJP2, PDX1, TCL1A, CHUK, CUBN, KCNC3, TMPO, PEX7, DDR2, MCCC2, JAK2, ANK2, LIFR, LDLRAP1, RBM20, STAT5B, F5, LCA5, BLVRA, SLC12A6, SPATA7, MUSK, CYP2C9, SMN2, PTEN, NDUFV2, ALG8, WDR19, SART3, SERPINA3, TRAPPC9, TBX21, NEK1, RYR1, FCGR2A, ADAMTSL4, TNXB, EN2, MYBPC1, TUBGCP6, PABPN1, LOXL1, BAX, RARA, SS18, IGFBP7, FARS2, DPYS, KIT, RIMS1, SYT14, CFH, HGSNAT, RAD51C, AKR1C4, FA2H, IGF1R, PLA2G2A, TRIM33, RDX, SOX9, COMT, SHH, TCN2, SLC5A1, MASTL, MTNR1B, SHOX, TPMT, BAAT, LTBP2, MYH7, ALX1, B2M, ELP1, FGF9, AGL, SYCP3, SEC23A, COG7, B9D2, ZFYVE27, EWSR1, BMPR1A, LDB3, HMGCS2, BCAT2, UBE3A, WNK4, DPM3, SLC20A2, FBN1, TBX19, CHI3L1, NRL, LAMB3

Column: 12864_2014_6278_MOESM5_ESM.xlsx-Table_S15-Unnamed_5
Genes (96): MYH7, SYCP3, EWSR1, NDUFV2, ANK2, TRIM33, TCL1A, ALX1, SHH, SLC12A6, FCGR2A, B9D2, DPYS, NRL, CYP2C9, BMPR1A, AKR1C4, EN2, PEX7, RIMS1, SOX9, NEK1, FGF9, BAX, STAT5B, SS18, F5, MASTL, TCN2, IGFBP7, SEC23A, TBX19, SLC20A2, BAAT, IGF1R, SERPINA3, MCCC2, FARS2, SART3, LAMB3, PLA2G2A, SYT14, LCA5, COG7, RBM20, FBN1, SMN1, MYBPC1, MUSK, TPMT, CHI3L1, HGSNAT, JAK2, PTEN, KIT, WNK4, ZFYVE27, B2M, DPM3, SPATA7, CUBN, ALG8, DDR2, SLC5A1, CFH, WDR19, RYR1, LTBP2, PDX1, RAD51C, BCAT2, LDB3, TBX21, TMPO, TNXB, AGL, RDX, ELP1, LIFR, FA2H, CHUK, COMT, PABPN1, ADAMTSL4, MTNR1B, HMGCS2, LDLRAP1, TRAPPC9, KCNC3, RARA, SHOX, UBE3A, LOXL1, BLVRA, TJP2, TUBGCP6

Column: 12864_2014_6278_MOESM6_ESM.xlsx-Table_S16-Unnamed_9
Caption: Out of the 23,**6**  Additional file 6: Description: The file contains Supplemental Tables S16 to S20. (XLSX 2 MB)
Genes (912): ANGPTL4, PDE4DIP, STX17, PBDC1, AAR2, MOGAT2, TMEM65, PHGDH, ACTR6, SLC7A7, COG7, LCA5, TAF13, PLPBP, MAMSTR, SERTAD1, VEZF1, GCDH, PRRG1, KCNT2, OR52N5, LIPE, REG3A, OR4L1, PGA5, LZTR1, NTHL1, RP9, ACTR10, GUCD1, MYH13, ZMYND10, GNAZ, KIT, TAOK1, STXBP1, SLC35C1, PIP5KL1, COL7A1, OR10S1, OR6B1, TMEM38A, RAP1GAP2, GSTM2, OR2D3, NPEPPS, OR52N4, SYCP3, GPAT2, SLC25A37, RAB1B, CWH43, TSPAN6, ZBTB1, MGARP, MYBPC1, SPARCL1, CLEC18C, DPP6, ZC3HAV1L, OR5J2, OR5AN1, TOMM22, TLE2, COX5A, SPHK2, PLPPR1, SERPINA3, WDR19, WHAMM, OR2T6, ZC3HAV1, OR56A3, H2BW1, RIPPLY3, OR2T8, STAT5B, METAP1D, EEA1, DGKA, MZT2A, ELP1, HLA-DQB2, NOL4, EXOSC5, PCDHGA4, P2RX2, MSN, RUSC2, TRAF7, PPP6C, BAMBI, SBNO2, SUCLG1, DENND6A, KDM4D, UFC1, LRP11, COA3, SARM1, PHF8, ZC3H8, PIR, NRBP1, LRRC38, QNG1, OR52D1, ACP2, RPL18, RUVBL2, CRKL, MID1, OR10G4, ACTG1, EID2, CRYZL1, EVI5L, DRC8, EWSR1, SPINK2, OR1C1, ANAPC16, CDK17, GTF2I, INTS8, TMEM192, SCGB1A1, PARN, LTBP2, PHOSPHO1, FAM193B, CPSF3, OR5AK2, ASGR2, ZDHHC20, OR4K1, NEK5, RARG, XK, BMPR1B, CABIN1, ADCYAP1, HAS2, LALBA, RNF41, RBM39, PDZRN3, CARTPT, OR8J1, ATAT1, BRINP2, FOXP1, NHERF2, RABGGTB, LDLRAP1, LOXL1, SLC7A9, FOXA2, EXO1, CDHR3, CORO2A, CCT6A, SACK1B, SLC30A6, SUSD2, OR10A7, AQP11, LGALS7, MOSPD2, GUSB, MTNR1B, PEF1, GRK5, NOC2L, SLC30A5, CREB3L2, NUMB, FGGY, KLRG2, SP3, KANSL1L, GNB2, NGLY1, RBM20, CBX5, IGF1, EPC2, SIGLEC14, GIGYF1, RP2, OR5V1, CDX2, ABCC4, TARBP1, OR5D16, BFAR, PPP3CC, KPNB1, TANGO2, PIANP, COL16A1, ADGRG2, FAHD2B, OR2T5, EIF4E2, OR5F1, NFYA, UBE2D2, SNRPD1, MXRA5, JAK2, CYB5B, SAP130, DAP3, WASF1, SAFB, OR11H12, TENM3, RANBP1, AADAT, SDR42E2, OR2AJ1, CSTB, AKR1C4, SOX11, LCLAT1, PAM16, ANO6, MAGED1, SLMAP, MSH4, RPS19, ACIN1, ARID5B, SEPTIN10, CUL3, SART3, GDI1, GSTO1, OR52B4, SACK1E, ATL3, SYMPK, GYS2, SNX9, PLGRKT, OR1D5, SLC50A1, IQSEC1, R3HCC1L, MGLL, HNRNPK, EIF2AK3, SIRT3, UBA3, FCGR2A, LRRC63, ATG16L2, KCNB1, UBXN2A, SPAST, OR4F5, ZMYM4, GDPD4, DPYSL4, UBR1, ARHGAP21, HIP1R, OR5M11, C12orf56, CDK13, OR10H1, POLD3, SCGB1D4, TRIM64C, INTS4, ARHGAP30, PLXND1, SCTR, OR4B1, UBE3A, WASF3, LCMT1, GINS2, LIFR, SNX25, NISCH, ZFYVE27, CRIM1, APPBP2, CTSV, GBP7, SDR9C7, PBLD, OR1N1, KCNC3, NCOR2, MTMR6, PUM1, RAB37, FXN, CREB3L1, RIPK4, POLR3GL, MASTL, OR1L1, C10orf88, CDC14B, OR10A2, LACTB, SYTL3, ZCCHC10, RPL15, OR5W2, PDHB, BTBD2, ANXA11, HEMK1, PGM2, CHI3L1, TEX14, CHIC1, OR8I2, UPK3A, CHD3, DENND2C, CDYL, ACTN4, TAF9B, CSNK2A1, SEC23B, GMCL1, IAH1, TLE1, SEC62, DHX40, TRMT2A, KIAA1549, AK6, ADAMTSL4, SHH, FBN1, MIEF1, PCDHB11, FLAD1, BRWD1, OR8H2, L3MBTL2, NUP85, TGFB1I1, ACOT1, FA2H, CYB561D2, CRISP1, PHKG1, AZIN1, POLR2E, FUT2, BCAT2, SLC38A2, DGKH, SNCG, IFNW1, ABL2, SAMD4B, OR8K5, ARHGAP39, CCDC81, STK11, ACP7, NFIB, UNC5C, ZNF333, ADAMTS8, SORCS3, ITLN1, SCYL3, DNAJB14, HDAC4, SCO1, DDR2, BAX, CASKIN1, MMRN2, HLA-B, TP53BP2, EFCAB6, EGFL6, PSENEN, H2AC21, USP12, ARMC5, NDUFA6, CTC1, TBXT, BDP1, OR5AP2, CYP4F3, TCN2, CYP19A1, ANKRD40, CAMP, LIN54, DPYS, ACVR2B, CHUK, NAA16, TRPC4AP, SFMBT1, RNF138, SH3TC1, EPB41L1, CFH, MED16, MFSD1, FASN, BOLA1, ABCF3, BRK1, TPMT, NFIX, DGCR8, MAPKBP1, LARP6, HEATR1, GSTA2, CUL2, LCT, BCAS3, RDH16, TREH, DPM3, ABI3, TM4SF1, SLC39A9, CBLN3, OR10R2, MEF2C, ZNF703, CEP76, OR2W3, MATR3, DEDD, VN1R4, OR10K2, MICOS10, RIMOC1, CD28, OR1E1, COPS4, RSF1, HDGFL3, CLCN5, ELOC, EPC1, OPTN, P3H2, RNF141, OR56B1, SKAP2, B4GALNT2, RAB18, AREL1, MPP7, TSC22D4, ZNF185, B2M, SHC1, RBMS1, OR52J3, TAF4, TJP2, CASTOR1, TMPO, MBNL1, IGF2BP1, MRPL52, RASA4B, SEC24C, ZNF34, KCNQ5, TRIM49B, RCCD1, KRT6A, ARVCF, PGLYRP2, HSDL2, EIF4E, MAP3K12, CBX3, PRAMEF4, RASA3, MYH6, C1orf35, TIPIN, CASP10, NR5A1, CREBZF, PRKAR2B, CTNNAL1, PLEKHM2, BLVRA, IST1, NOTCH4, SMARCE1, CLCN1, PEX7, SETD1B, ARF1, HENMT1, SPATA18, SLC22A17, CILK1, ANK2, FERMT1, COLQ, RAB9B, KIAA1191, ID1, RFWD3, PTPA, ARHGEF2, PRXL2C, DLG2, ATF7IP, APAF1, BCAM, OR6M1, REXO1, CYP2D6, ACBD5, INTS10, LRFN1, ZXDB, HACL1, EBF2, CLCA4, UBA7, UBXN4, CACNB2, UGCG, TUBA3C, TNFRSF9, OVGP1, CNTN1, NPRL2, SLC5A2, LYSET, RBBP4, PACC1, ZFYVE9, PGM2L1, MYH8, LRRCC1, MBTPS1, SECISBP2, PPME1, OR4D2, CUL5, IL26, ABCB1, OR2H1, CD84, OR5M3, PKM, SLC25A16, BICD2, CAB39, EOMES, CNOT1, MDM2, FANK1, VSIR, OR51I2, ABCG2, PM20D1, TRIM60, COPG1, LARP4, CREG2, MAP9, KLHL15, PTPRK, KIAA1549L, PDS5A, BCL2L2-PABPN1, OR10AG1, ZCWPW1, SYNC, GRAMD1C, KIAA0319, COL9A2, CRLS1, KMT2D, CCDC9, OR4K5, SSB, BTAF1, KIF3A, OR1A2, UEVLD, GLS2, STAG3, NELFA, TJP1, PGGHG, P2RX3, OR4C13, OR51V1, IL1B, FBXL12, TMC2, TRIM33, KIAA1958, ATP6V0D1, INSIG1, RTN3, DEFB114, RAB6C, NEK10, PECR, CSNK1E, GLYAT, OR2M3, ATP23, RFC2, FMO2, SERAC1, NSD2, SEC24B, NBR1, RYR1, SNTB2, NT5DC1, TRIM15, NDUFAF2, SPATA7, TNPO2, CCL21, ZDHHC8, OR4M2B, OR51L1, ABCC3, TADA3, WDR70, NDUFB3, SCAMP4, GZMB, CMTM6, YME1L1, PIAS1, RAB11FIP4, SH3TC2, HNRNPA3, ZNF322, SLIT3, ZNF622, PILRB, OR2L2, SOX9, SCCPDH, SEPTIN9, NDUFV2, NUCB1, KHDRBS3, SH3PXD2A, CCDC12, DDX19A, UTP14C, TMED5, CHML, OR6C1, GLI2, SEC61A2, TYW1, HNRNPF, HMGCS2, TUBGCP6, OR4S1, AGMO, CCDC9B, IGF1R, OR2AG2, BNIP2, OR2AE1, OR5AR1, DLGAP5, NLRP6, UTP20, REST, AASDHPPT, PLD2, ANKRD27, GTF3C6, TUSC3, F5, ATP7A, GIPC3, BTG2, CA5A, DHDH, PTEN, SMN2, UTY, WDR47, GTF2A2, MAOA, OCLN, TMEM184B, INSYN2B, POGK, GPRASP3, POMC, AMY2A, SLC1A7, MED4, CCDC125, SMARCD2, SMIM15, PABPC1L2A, TNIP2, SPINT2, SERF1B, JADE2, ATP6V1C2, MCCC2, TAAR8, IGFBP7, PTPN13, KLF16, FLVCR1, CLK4, OSBPL11, UBL7, TIMP3, PPIL4, TNR, POLR2J2, WTAP, SIRAL2, DNMBP, DAB2IP, IKZF2, CSF2RB, OAS2, EIF2S3B, SYCN, STARD10, TSPAN33, COMT, JUP, IFT54, OR5P2, MAGED4B, FEZ2, HMOX2, SMC1A, KRT14, NECTIN2, POC1A, VMA22, SCGB2A1, HERC1, URAD, TMEM115, OSBPL8, ALG8, TTC28, SLC7A3, NSRP1, SUSD4, AP2M1, TERF1, RSPH10B2, GSDMC, PAGE2B, NOA1, ADGRE2, OR4N5, OPN4, CACNA2D2, DENND11, VWDE, ABHD18, MPI, JOSD1, ASXL2, OR5H14, OR13C8, TUT4, IQCF3, ALG13, NT5DC2, PSMC5, CDH23, NFAT5, MRTFA, KANK3, CYP4A11, TXNRD2, PDE7A, ALX1, PTCHD1, WAC, ANXA2, IFITM1, TMEM266, IARS1, BMP8A, HGSNAT, RNF17, DAAM2, FZD5, LDB3, LSG1, NUDT11, RMND5B, BRME1, TMEM214, IFNA4, DDB2, LUC7L3, SQSTM1, SPACA4, FAF1, SMDT1, ASB18, SS18, ANKRD52, OR6C4, GK5, PTAR1, OR52A1, SFI1, MITD1, RAB8A, RNPC3, U2AF1, NEIL2, SAMHD1, BAAT, OR1J4, CHST7, EN2, CMSS1, MST1R, CCDC157, H2AJ, H2BC15, OR4Q3, CEPT1, RABEP1, INO80C, SLC9A1, RASSF4, TMEM208, GNB1L, CFAP70, ST13, PCBP2, GBP2, E2F5, TMED10, OR2T3, CYP2J2, GNPTAB, OR5M1, SCPEP1, FRMD8, ABI1, CHCHD2, NAA35, NR1H2, CGREF1, NECTIN4, KLHL22, CROT, DDX46, CHTOP, OR2B3, OR14J1, ATP5MJ, CYP2C19, FAM43A, RUFY2, LMCD1, KIF27, ATIC, SH3GL1, OR7E24, UNC45A, CHST10, DCAF7, PDCD6IP, C4BPA, FARSA, OR51Q1, TENT4A, TMEM100, AK7, ZNF667, CALCB, STAB1, CRY2, RIC8A, IKBIP, RAD50, UGT1A7, INIP, OR7A5, MED24, KRTAP26-1

Column: 12864_2014_6278_MOESM6_ESM.xlsx-Table_S17-Unnamed_6
Caption: Out of the 23,**6**  Additional file 6: Description: The file contains Supplemental Tables S16 to S20. (XLSX 2 MB)
Genes (1303): OR1D2, ZNF143, LRFN1, AMY1C, UFC1, SMC1A, PCDHGA10, OR4D9, OSBPL10, CYB5B, ANKRD27, FHOD1, GBP2, USP17L24, OR4K2, CRISP1, FEZ2, L3MBTL2, ZNF738, PACC1, OR6C3, FASN, UNCX, UBLCP1, ZNF26, HEMK1, UNC5B, PRXL2C, NT5DC4, BNIP2, INTS10, EIF2AK2, ARVCF, PCDHGB7, COA3, FOXK1, AMY1B, CABIN1, TNFRSF9, IFNA13, KRABD5, ZNF322, KRTAP9-8, LRRC38, PPFIA1, CCDC157, OR2W1, MRNIP, PDPR, OR1J4, PGLYRP2, TOMM22, ZSCAN5B, TAF4, FBRSL1, OR2L5, ADAMTSL4, LYSET, BCAS3, SLIT3, RPL18, OR52B4, MIX23, AK7, PCDHB5, SCGB1D1, IFNA2, OR2M2, SMDT1, SIRT3, MAPKBP1, FARSA, TMEM169, SMN1, GBP6, SYNJ2BP, CGREF1, ARF1, KRTAP9-2, AZIN1, NOTCH4, SEC24C, DRC8, LSG1, CCL21, TTLL8, SUB1, SPIN2A, EFCAB11, SPACA4, OR5K4, PRKAR2A, BSN, NFAT5, UGT2B10, NUTM2A, GPAT2, RUFY2, ZFYVE9, CDY2B, SQSTM1, APOL2, HS6ST1, APOL4, KLHL15, OR6C68, PTPRN2, JADE3, PABPC1L2B, KRT34, RGS7, MCCC2, INSIG1, CUL2, USP17L27, GSDMC, GREB1, CYP4F11, RIPK4, SNX9, TAF13, B3GNT6, OR4K5, ACP7, LPXN, TUBA3E, TNS1, GDPD4, MAP3K12, CACNA2D2, WNT3A, SMIM15, SART3, LACTB, PLA2G6, MGARP, ALG13, C10orf88, BCAT2, TAF9B, WASF3, SLC22A17, EIF2S3B, OR4K1, UGT2B28, PECR, ID1, GBP1, TRIM33, IFNA6, ACOT4, HSDL2, AMY1A, ANKRD40, ATF7IP, DNAAF5, EIF4E2, UBE3A, TUBA1A, LUC7L3, ATP6V0D1, IGF1R, PLGRKT, RABEP1, OR5H1, SAMD4A, IFNA21, RAB26, ASXL2, CBX5, GNPTAB, PGM2, GNB1L, CUL5, CDYL, RNF19A, PARP6, AASDHPPT, TP53BP2, KRT33A, SAFB2, SCPEP1, OR4D6, PRKAR1B, LALBA, COPS4, KIAA1958, SSB, NENF, APPBP2, UEVLD, PCNX2, APOL3, OR10H4, SLC7A9, PCDHGA7, LDLRAP1, ZNF432, OR5H15, OR11H12, TMCC1, COX7B, OR5AN1, USP17L25, PCDHB6, NOC2L, YY1AP1, GZMH, SNCG, OR2L3, TRIB3, EEA1, OR4C12, MAGEA9, SEC23A, FXN, SH3GL1, WASF1, CCDC152, P3H2, SLC35D2, ATP9B, OR1A2, ZNF267, GDI2, IFNA17, UGT2B4, CHD4, OR5M3, PDS5A, MAGEA1, CDX2, OR2J2, EID2, SYNC, FZD5, USP17L13, KRTAP2-2, FCGR2A, STAT4, ABCA8, TBX19, HEMK2, PDX1, MATR3, SEC62, KRTAP9-7, SACK1B, JADE2, ABCC2, COX5A, KRT86, HYCC2, PPM1D, LOXL1, PM20D1, SLC16A7, OXCT2, RAB9B, SMARCE1, KRTAP9-9, GK5, ARID5B, RBMS1, ACTN4, CYP4F2, ZNF169, RNPS1, PAGE2, CELSR3, FGGY, TAAR6, PAGE5, OR5D16, MAOB, ACTR6, ZFYVE27, RFWD3, ABTB3, RASSF4, UGT1A10, MZT2A, OR2T8, USP46, OR13J1, C1RL, SLC8B1, MAGEA8, SKA2, DGKH, ZSCAN5A, DPYS, ZNF487, ANAPC16, PCDHB4, HDHD2, CARTPT, TREH, QNG1, FOXO3, UGT2B7, KRT6A, DEFB110, SLC2A11, NUTM2G, ARHGAP30, ABCG2, TMEM208, OR7D4, ZXDB, OR9G1, WDR19, GPRASP3, EPB41L1, ABTB1, GTF2H5, SOX21, DLK1, UGT1A8, TMEM126A, VRTN, CCDC30, LRP11, ANXA2, OR1L8, OR1N2, EIF2AK3, KRTAP2-3, SCO1, H3-4, INSYN2B, TM4SF1, USP17L5, PTAR1, ZCWPW1, GRAMD1C, NDUFA6, OR2T33, NRL, XK, SPATA18, USP17L21, PGGHG, MYH1, JAK1, PIR, EIF2S3, GDPD1, OR5K2, ESCO1, ABL2, TCN2, NUDT11, CBX1, OR5K3, SLC30A6, RAB1A, SETD1A, CAB39, ZNF764, SMARCD2, HTR4, CCDC43, FGF12, ZFP28, FAM24A, ZDHHC8, SUMO2, KMT2B, CNTN1, OR2T4, S100A7, TLE2, IGSF5, OAS1, LILRA4, ZNF34, BRME1, STAT5A, RAB11FIP4, ALPG, NDUFAF2, OR4F6, NBPF6, OR51L1, MASTL, KCNC3, NBPF20, OR10H2, PIANP, MYH7, SAP130, DEDD, GBP3, OR51I2, EBF3, ZAN, CRYL1, LRRC63, CHST7, SACK1E, PEX7, UBE2D3, LRRC59, SIRPA, ACVR2B, POLD3, OR2T1, SHROOM4, TSC22D4, DGKA, NT5DC2, LCMT1, USP17L19, FLAD1, IGFBP7, STK11, DDR2, WDR47, IKBIP, NEIL2, ZNF519, SGCZ, NECTIN4, HNRNPK, FANK1, PI3, ANK2, PCDHB12, SYCN, ZNF383, OR5K1, TSBP1, OR8A1, HEATR1, TUBA1C, POLB, RMND5B, ABCF3, LILRB4, IFNA7, CKS1B, CCDC144A, CASTOR1, CALCB, RSPO3, MAGEA6, NPEPPS, SHH, AAR2, GNAI2, KRT6B, OR10H3, SUSD2, IFNA5, FAM13B, MITD1, OR2AG2, PSMC5, CYP4A22, WTAP, IFNA10, URAD, ATRX, NUP85, KRT6C, MBD3L2, KRTAP2-4, GYS1, POLN, KCNT2, VWA8, DCAF7, NIT2, TUT4, IL20RA, CCSER2, MED24, ARB2A, EPC1, IARS1, NUDT10, PSMG2, TMEM62, OR2J3, ZFP37, INTS8, SH3BGRL, RSPH10B, IFNA1, EXOSC5, SCCPDH, USP17L26, OR4K13, TMEM263, DIRAS2, LIPE, NRBP1, BFAR, DEFB114, MAMSTR, ZC3H12B, AGL, TCL1A, ANXA11, AMY2B, CFH, SYMPK, OR1N1, OR5M11, CMA1, CTC1, CCDC12, AP2M1, ZNF185, CORO7-PAM16, DDX19A, SPIDR, ELK3, NUCB1, PARN, CCT6A, CD84, C2CD3, FBXL12, MAGEA4, TRIM15, SERINC5, TAOK3, NPRL2, TMED10, FAM131A, NOS1, CHM, DIAPH1, RUVBL2, SPIN2B, MTMR8, IQCF3, USP17L15, OR4Q3, ACIN1, OR4D10, PCDHA3, OR6C1, OR12D3, U2AF1L4, SMN2, UNC45A, FMO5, OR5M10, LDHC, OR5M1, SERPINA3, EFCAB13, AREL1, TMEM38A, BTBD1, TBC1D10A, DENND2B, TRAPPC9, MRPL52, POGK, FOXA2, MYH6, ZNF354A, HSPB6, OR5AR1, GTF3C6, DNAJB14, BAX, OR52J3, LTBP2, ARHGEF11, CCDC81, CORO7, LARP4, TENT4A, TMSB4X, OR5H14, OR7C2, TMEM214, UBA7, OR4L1, MBD3L4, RARA, EN2, FAM43A, KRT83, SEPTIN12, TPM4, GIPC2, SHF, TRAF1, TAAR8, ANGPTL4, PSENEN, ZMYM4, ZNF615, MAGED4B, MAGED1, ASB18, UTP14C, MOSPD2, B4GALNT2, BLVRA, MBD3L5, ALG8, ATF4, KIAA1549L, ATP6V1C2, WAC, SPDYA, CYP2D6, SAMHD1, XTBD1, MAGEA3, MAP3K5, ZC3H8, IL1RAPL2, YWHAG, POLR3B, RAD50, NHERF2, GON4L, ABHD18, KRTAP2-1, VEZF1, PCDHGB2, ALPI, TMSB10, OR2AJ1, CRIM1, DLG4, KLHL22, CES1, OR6C6, TRMT2A, CWF19L2, RAB18, TANGO2, TMEM115, MYH2, SLC35C1, ARHGAP39, SMCHD1, DDB2, UBA3, OTOP1, FERMT2, IFFO2, USP17L17, GLI2, OR2H1, OR6C65, FAM178B, TRPC4, CHPT1, PRKCQ, TRAF7, TARBP1, CRY2, CDY1, RIPPLY3, RAPGEF2, OR8J1, PDHB, H2AC13, EPC2, METAP1, YLPM1, TBX21, C12orf56, RUNDC1, OR2T29, ZNF667, UGT1A7, MYBPC1, OR4F17, SIRPB1, MAGEA2B, ACTR10, OR52A1, IFNA14, OR4A47, IL1B, IGF1, CSNK2A1, OR4C13, ELOVL2, PRRG1, OR2J1, MSH4, CREB3L2, SDR42E2, DAPK1, FRS2, TERF1, OR8J3, OR2H2, FBXL8, HMOX2, SERTAD1, PCDHGA9, NISCH, MMRN2, CCDC9, HAUS3, PABPN1, BOLA1, OR4F21, EVI5, OR5C1, POC1A, ZXDA, OR2M4, PLXND1, PBLD, GZMB, GSTO2, DNAJC15, PSMB5, KPNB1, PELP1, OR2B3, NUTM2E, DRC4, SLC20A2, USP12, MIEF1, TNXB, IFNA4, GUCD1, OR5H6, OR6C75, NECTIN2, LTBP1, NFIB, FAM24B, P2RX3, MZT2B, HMGCS2, BMPR1A, TCEAL4, NUTM2D, FCGR2B, OCLN, PTEN, FAM219B, SPPL2A, MCM8, STAB1, TUBGCP6, MXRA5, MAT2B, SCTR, RPS19, SCGB1A1, STARD10, RABGGTB, ZNF622, SLC30A5, GSTO1, ANXA2R, FAF1, RBM39, SELENOP, HACL1, SUCLG1, CSF2RB, OR6C4, UBL7, PRKCD, LDB3, AOPEP, H2BW1, UBXN4, COMT, TRPC4AP, SNRPD1, MAGED4, USP17L18, FAHD2B, ATL3, SLC10A7, IFNA8, NSRP1, SYCE2, TIPIN, RIMS1, OR2L2, APOL1, LIFR, CDC14B, RNF138, KRT81, ANHX, OR4N2, ZFP14, GUCY2D, OR1L4, DEPDC4, OR10H1, SERAC1, PSD3, VSIR, OR7E24, ALPP, CLDN34, MACF1, ZBTB1, NBR1, TJP2, TFB2M, FBN1, THADA, CDY1B, EXO1, ACP2, APOC4, RNF141, ABI3, UGT2B15, OR5H2, ZSCAN4, RNF215, MPP7, LIN37, BDP1, OR2T5, OR1E2, DPM3, PRKG1, OR1D5, FOXP1, C1orf35, KRTAP26-1, PILRB, C4BPA, ZNF211, NOL4, NBPF1, OR4C11, IFT54, FLVCR2, CHCHD2, ALX1, FUT2, OR4F15, DIS3L2, KMT2D, GUCY2C, IGF2BP1, UPK3A, EYA2, OR9K2, TSPAN6, DPY30, SLC12A6, NFIX, USP17L22, CRLS1, PHGDH, PTPN13, HDAC4, PUM2, ELP1, DUSP21, PCDHA6, RBM20, KRTAP9-3, NUTM2B, SEC24A, SNX33, RAB8A, ACER3, HDGFL3, MIPEP, CHI3L1, KRTAP9-6, OR11H1, CTNNAL1, ZSCAN5C, IFNW1, SARM1, SYCP3, ARHGEF2, OR4P4, HNRNPF, OR2AE1, CA5B, UGT1A4, NUTM2F, SCGB1D2, STAT5B, OR4F3, WHAMM, NTHL1, AQP11, LCT, PEF1, TNIP2, SMC1B, R3HCC1L, DPYSL2, MAGT1, CHST10, CXCR2, MGLL, MAGEA11, CEPT1, AADAT, RP9, TAS2R39, USP17L2, ZC3HAV1L, NEK10, CREB3L1, BCAM, MYADM, IGDCC3, SUSD4, LARP6, GIGYF1, NBPF3, OR2M3, OR5T2, CD200R1, ZCCHC10, ITPR1, CPSF3, CWH43, FAHD2A, NUP210L, PTCHD1, TMEM192, PAGE2B, MBTPS1, CAMP, NGLY1, CYP19A1, OR1L6, ERI3, OR1E1, CLCA4, ST13, SPHK2, OR5J2, CCDC125, UTP14A, SCGB2A1, HENMT1, OR5V1, OR2T3, RAB6C, OR4C5, LAMB3, SYTL2, H2AC21, TNPO2, NT5DC1, EFCAB6, SEC61A2, FGF9, LYPD6, USP17L20, OR1L3, OR5P3, SLMAP, INIP, SOX3, KIF27, MEF2C, OR2M7, GLYAT, ST3GAL4, B2M, UGT2B17, PLPBP, OR4N5, SLC50A1, OR11G2, DHDH, MPND, KRTAP9-1, SOX11, ADGRE2, OR4D11, MID2, CXCL17, PGLYRP4, PHOSPHO1, NFATC1, BMP8A, TMED5, CYP4A11, NR5A2, CCDC18, DGCR8, MDM2, WNK4, TMEM170A, RANBP1, APAF1, RTN3, MRPL33, MPI, PLXNA1, VMA22, PRTN3, CCDC9B, GMCL1, NBPF4, BAMBI, TYW1, TEX14, WDR70, CMTM6, SLC25A37, HGSNAT, SPINK2, MBNL1, OPTN, SHOX, ZNF333, NELFA, EGFL6, ATP5MJ, MOGAT2, ADAMTS8, SNTB2, BMP8B, AFF4, OR2L13, H1-5, GUSB, ATAT1, MISO1, RCCD1, CD200R1L, CDKL3, NEB, OR2T34, PCDHGB4, NBAS, INTS4, LILRB3, SCAMP4, RNPC3, PTGR2, OR4M1, COPG1, BBS9, ATIC, IAH1, TCEAL2, BAIAP2L1, PBDC1, SPATA7, CBLN3, CUBN, KIT, FA2H, OR6C76, NAA15, RUSC2, GCDH, FERMT1, ATG16L2, SCGB1D4, MARVELD3, ZMYND10, GINS2, RFC2, OR5M8, SIRPG, KANK3, FARS2, CHUK, SLC37A3, CTSG, FRMD8, NDUFV2, CHTOP, MAGEA12, FAM169A, PCDHGA6, CDK20, OR4F5, MTNR1B, SLC25A46, ANO5, RSPH10B2, MSRB3, REG3A, USP17L11, IFNA16, PTPA, F5, PHKA1, KRT33B, PRG3, ABCC4, USP17L10, OR4C46, OR2D3, SPAST, SLC5A1, CRYZL1, QSER1, USP17L28, USP17L30, E2F5, TPMT, E2F6, TRIM64B, OR10AD1, OR11H6, SLC39A9, ACBD5, SAFB, KRT31, LILRA6, WASF2, NAA16, PRRT3, ADCYAP1, ERAP2, NLRP6, ATP7A, DENND11, RP2, TUBA3C, LRRCC1, FAM193B, OR52A5, NFYA, SOX9, OR56A3, OR8K5, H2BW2, STK10, JAK2, DAP3, LMTK2, VPS50, TXNRD2, ARHGAP21, CCNI2, SUN1, DEFB113, TMPO, LGALS3, ACTG1, S100A7A, LILRA5, LMCD1, GABRA3, BTG2, ZIC3, UGT1A9, DBNDD1, TMEM266, DLGAP5, TCF7, KIF3A, SEPTIN9, CYB561D2, BRK1, ZNFX1, POLR3GL, OR2M5, LZTR1, MSN, PGAP1, TOX2, SS18, EIF4E, UBR1, DNMBP, SCGB2A2, MBD3L3, CYP4X1, TMEM184B, NEDD4, KRTAP9-4, OR4K17, GOLM2, PCDHB11, DMRTC1B, OR4N4, TNN, PPP6C, CMSS1, KDM4D, BICD2, CSTA, CHIC1, RAD51C, HNRNPA3, OR4K14, PAM16, USP17L12, RIMOC1, RALGAPA2, SH3PXD2A, BAAT, FCHO2, DENND6A, SCYL3, PCDHGA5, RDX, TUBA1B, CFAP70, NOA1, GRK5, KIF3C, CASP10, AMY2A, NPFFR2, RIC8A, DNA2, TTC28, REG3G, PFN3, SBNO2, USP17L29, OR9G4, TADA3, SYTL3, TENM1, LCA5, RNF6, OR10H5, P2RX2, TSPAN33, B9D2, PHF7, CYP4F12, UGCG, ERV3-1, MUSK, C6orf141, OR5D18, OR5P2, OR4K15, SLC1A7, ARHGAP27, PIP5KL1, TRIM64C, CEP76, REXO1, PPP1R14D, KCNB1, KANSL1L, ENPEP, STX17, RNF17, GTF2E1, CDY2A, OR2T12, ATP23, OR4M2B, EBF1, ECHDC1, TNR, ADGRE5, MTSS1, OR4D2, TMEM65, SLC9A1, ACAD8, JOSD1, OR10K1, BLTP3B, SFI1, LIN54, OR52D1, SIRPD, FTHL17, PHIP, CDK17, CRKL, PABPC1L2A, LILRB5, RYR1, SMYD3, SECISBP2L, EWSR1, SCAMP2, PTPRK, SYT14, DHX40, ZMIZ1, KLRG2, CNOT1, CREG2, TUBA3D, UGT2B11, LCLAT1, BRINP3, PILRA, COG7
